Paper: PMC6988219
Gene lists read by software from the paper's tables and supplementary files (Rummagene). Names were converted to human gene symbols, whatever the organism studied; row order is not kept.

Column: 12864_2020_6490_MOESM1_ESM.docx-0-Gene
Caption: representation for a set of eight biomolecules, governed by eight stochastic differential equations Eq. (S**1**)  Additional file 1. Identifying critical state by single-sample Kullback–Leibler divergence
Genes (7): FCGBP IGFBP5 GPX3 GABRB2 TMT1B TIMP3 LRIG1

Column: 12864_2020_6490_MOESM1_ESM.docx-2-Gene
Genes (8): EIF3E S100A6 CD164 RPL9 CD46 EPCAM HMGB1 PPBP

Column: 12864_2020_6490_MOESM3_ESM.xlsx-DNB_molecules-TUBB2C
Caption: dataset GSE2565, which is obtained from a mouse experiment of phosgene-induced acute lung injury [**3**]  Additional file 3. The common signaling genes for acute lung injury
Genes (233): HSPD1 TP53 HSPA1A ERRFI1 DDX39A IL1B GCA CRYGN LRG1 EPHA2 HSPB8 HSBP1 OGFRL1 LRP2 PTGS1 NBR1 AR KCTD9 PTPN21 NDRG1 E2F1 TNFRSF12A RNF5 CYP51A1 SMAD3 GNL3 GJB3 NOCT PARD6B MYBL2 ZFAND2A HOXA1 C1R JCHAIN COL6A3 CREB1 ATF3 STAT1 MEN1 SRXN1 PPA1 EIF5 FGFBP1 AMPD3 TINAGL1 GSR KLF5 PPP2R2A NQO1 DHX32 PDK4 MAFK S100A14 EGR1 CCN1 SLC20A1 RARB HIF1A PGD CD48 HOXB1 IL1R2 BTG2 MAFF ARF3 HSP90AB1 IDI1 NAXD GADD45A ZFP36 TIPARP PDK2 TAB3 SULT1A1 PRKCI CCR2 RPL22L1 MRPS12 NFIC ABCD3 ALDOA GCLC PPARA CSF3R CEBPE INTS6 MRPL28 HMOX1 ATF4 EREG JAM2 TBC1D15 PRR13 ANGPTL4 ETV4 TIMP1 PLAUR HES6 PTGS2 MYC TXNL1 KRT8 KLF6 IMPACT SRI LOX SAMD8 FOS SP2 NEDD4L ADAMTS4 S100A9 YRDC UBXN4 PPRC1 CDKN1A CEBPA SLC25A29 ADM HOXC8 AFG1L PDE4B DNAJC5 ESD HP GTF2F2 CLU LITAF PPL TXNRD1 VAMP5 PSMC1 KRT7 NFKB1 HSP90AA1 BRCA1 CXCL16 SP1 HIGD2A TNPO3 GADD45G RTKN2 YPEL3 CEBPD JUNB FMNL3 ASNS DNAJB4 FOSL1 HBEGF HSPA8 HSPA1B ELOVL7 CLEC16A OSGIN1 F3 RELB LYVE1 KLF4 ATF1 RHOU SERPINE1 TOB2 C4B USF2 RETREG1 PTPN14 RELA PPARG DUSP16 REL WT1 SELENOM ACKR3 TUBA4A IFRD1 SOCS3 THBS1 MYB HSPA9 GSTA2 MMP11 TUFT1 E2F2 PLAA PRSS22 PHLDB1 TSPYL4 NMD3 NOTCH2 JUN TALDO1 SPI1 SCEL DUSP1 PODXL PSMA5 STAT3 VMP1 HS6ST1 ETS1 FABP4 LAMA3 AFP PMAIP1 USF1 MPZL2 CEBPB S100A8 CH25H SLC2A1 BCL10 TGIF1 EIF2S2 AREG PRDX1 FAM117B RNASEK BLTP3B ABCC1 CREG1 SP3 PSMD3 UBC BACH1 TNFSF12 GLG1 TRIB3 CHI3L1 GTF3C1 EDN1 GPX2 COPS3

Column: 12864_2020_6490_MOESM3_ESM.xlsx-common_genes-ABCC1
Caption: dataset GSE2565, which is obtained from a mouse experiment of phosgene-induced acute lung injury [**3**]  Additional file 3. The common signaling genes for acute lung injury
Genes (72): TINAGL1 TUBA4A EIF5 VMP1 NOCT S100A9 EIF2S2 AMPD3 KLF5 IL1B EREG NQO1 LOX PLAUR MPZL2 OSGIN1 AREG PPL GCLC CDKN1A HSPA9 ADM FAM117B FOSL1 ERRFI1 ANGPTL4 GNL3 HSPD1 RETREG1 SULT1A1 EPHA2 GADD45G HSPA1A FGFBP1 MYC PDK4 HSBP1 S100A8 TNFRSF12A HSP90AA1 PTPN14 AFP PGD FABP4 TXNRD1 THBS1 GSTA2 F3 ATF4 HMOX1 ESD KLF6 ASNS HSPA1B TXNL1 KCTD9 GADD45A SRXN1 GSR KRT8 GJB3 INTS6 MAFF MAFK HSPB8 GPX2 SLC2A1 IFRD1 PMAIP1 TALDO1 ATF3 PDE4B

Column: 12864_2020_Article_6490.nxml--Gene
Caption: found in literatures and identified to be associated with the process of STAD (Table **5**)  The genes with high frequency in 20 “sKLD-signaling genes” groups in the critical stage (stage IIIB) for STADCOL10A1BGNCTHRC1SALL4MMP11MAP4K4SOX4FOXS1
Genes (8): BGN SALL4 COL10A1 FOXS1 MMP11 SOX4 MAP4K4 CTHRC1

Column: 12864_2020_6490_MOESM2_ESM.xlsx-LUSC-ANLN
Caption: instance, the miR-195 axis regulates lung squamous cell carcinoma (LUSC) progression through BIRC5 [39]. CCNA**2**  Additional file 2. The signaling genes of LUSC, LUAD, STAD, THCA and COAD
Genes (224): BRI3BP MAD2L1 CHEK2 H2AZ1 DDX39A ASPM ACTL6A CLCN2 AURKB POLQ KIF11 RAD54B GINS3 CCNA2 SPC24 CHAF1B CDC45 MCM2 MIS18A SGO1 SELENOI KIF2C MEX3A SKA1 CCNB2 CSE1L KIFC1 CBLC EME1 CDCA4 CDT1 ORC1 SACK1B ORC6 RANBP1 H3C10 GJB2 FIRRM SMARCB1 PIAS3 HELLS PRC1 TPX2 COIL TK1 SPC25 CKS1B UBE2C TTK INTS13 ESCO2 F12 DNAJC9 COPS6 ABCA12 NOL11 MELK CENPO KLC3 SACK1H CDCA8 NELFCD PITX1 HMGA2 CASP10 RECQL4 CCT4 IQGAP3 CCT6A MYBL2 PAK1 AUNIP ARHGAP11A NCAPH SKA3 CCNE1 BUB1B ERCC6L RFWD3 ARHGEF39 MSH6 ALDOA FASTKD4 TMEM237 CCDC138 GINS1 ATAD5 CCNF ASF1B DNAAF5 ETV4 KNL1 UBE2S CRKL RCC2 TROAP CDC25C CDCA5 HJURP WDHD1 ITPKA CENPA BLM MRGBP CDC6 B4GALNT4 NCAPD2 UHRF1 ESRP1 CCT7 ATAD2 MKI67 GINS4 CYP26A1 FEN1 DKC1 HMGA1 CENPH NUSAP1 CHRNA5 CNFN CTSV KIF18B TIMELESS KIF14 CEP55 CENPE ARTN NCAPG AURKA NEK2 RAD54L HSPD1 PRAME NKPD1 CD151 CDK4 MCM4 GCLC BRIP1 TICRR PTDSS1 E2F8 CKAP2L KIF23 MND1 CENPN GTSE1 FOXM1 CSNK2A1 NEIL3 PTPRM CENPL TMEM132A ESPL1 SUV39H1 PKMYT1 SAPCD2 GMPS PLK1 KPNA2 BIRC5 CAPNS2 OIP5 CDCA2 H2AC11 CDIN1 TUBG1 RACGAP1 TRIP13 ECT2 FKBP4 BRCA1 RAD51 RMI2 CENPF CDK1 TEDC2 KIF4A MMP11 GPR87 RNASEH2A CHEK1 TONSL CCT3 KREMEN2 XRCC2 CDC25A CARD14 FAM131C CDCA3 BUB1 RUMY4 TRAP1 CHRNB4 IGF2BP3 NUF2 CIP2A PPAT PLK4 MCM8 DEPDC1B DEPDC1 RCC1 CSTF2 SLC2A1 MCM6 CENPI EFNA3 WDR62 NUP155 SRD5A1 DSCC1 HROB ALG3 CCNB1 ZMYND19 ZWINT EXO1 TOP2A INAVA CST1 GRHL3 CDC20

Column: 12864_2020_6490_MOESM2_ESM.xlsx-LUAD-HRG
Caption: instance, the miR-195 axis regulates lung squamous cell carcinoma (LUSC) progression through BIRC5 [39]. CCNA**2**  Additional file 2. The signaling genes of LUSC, LUAD, STAD, THCA and COAD
Genes (246): SPAG5 PITX2 EPHA10 MCM2 EFNA4 MNX1 GCGR ADAM8 NONO RAB3B MCM4 OR4C6 KRT16 AGMAT ETV4 FBXO32 FADS6 NMU CEP55 TNFSF11 TLX2 ASNS AURKB UNC5CL HTR3A BRDT CDC25C CNTNAP4 GJB2 FGF5 EFNA3 NEK2 MCM6 UGT1A9 SGO1 CENPF SPC25 POU4F1 KIF11 COL10A1 UBE2T RUSC1 CTHRC1 UBE2C FUT2 ESPL1 CCNA2 STK39 CYP24A1 GINS2 CALCB STX1A FANCI KCNV1 ALDH18A1 SYT7 PAX7 IARS2 PRAME KIF14 KIF20A TIMELESS NDC80 MIS18A GINS1 BRIP1 LGR4 TBXT PTGES ZIC2 TPX2 MIOX SLC25A10 SLC2A1 GFPT1 SALL1 EIF2AK1 NECTIN4 WDHD1 ERO1A PDX1 SULT4A1 DNA2 CDX2 TTR KRT3 KIF15 DLGAP5 KIF18B TICRR GBX2 GPT2 CNOT11 MCM10 PKP3 PYCR1 ZWINT NUF2 TFR2 CBLC ORC6 TERT FGF11 CCNB1 NPSR1 RASAL1 FUT8 EN2 CCNF NT5E POLE2 TFAP2B POLQ ADM2 GABRA3 CDC20 MKI67 EME1 DNAH14 GALNT7 DEPDC1B TFF1 KDELR3 EPHA8 KNTC1 EZH2 PLOD2 TDRKH OR2B6 AHSG CDCA8 MMP11 SLCO1B3 FGF19 TEX15 EPN3 CCNB2 RGS17 XDH RAC3 TROAP PROC DLL3 H3C3 FOXD3 SRD5A1 ABCA12 CGB5 RAD54L SLC7A10 PARP1 SRPK3 FGB GREM1 QPRT CENPA PPAT ANLN MDK KIF23 CRHR1 PAH ONECUT1 EMX1 STIL BUB1B PLK1 BIRC5 SPDEF CDC45 XRCC2 NR2E1 PDIA4 STRA6 MYBL2 KCNN4 TESC POU3F2 TLX1 IL37 AURKA COL11A1 PIWIL1 RMI2 HJURP H2AC14 S100A7 FUT3 KIF4A PAFAH1B3 CRABP2 FUT9 PPP1R14B MYH6 ASPM KCNQ2 HOXC13 TOP2A CDC6 EPCAM GCNT3 KIF26B NCAPH DLX2 CGA ARHGEF16 TRPM8 IQGAP3 MELK FLAD1 EFNA2 RRM2 ARSH H2AC17 SFXN1 EGLN3 ST14 EXO1 ITPKA HMMR GNGT1 MAD2L1 KIF2C GAPDH BUB1 KDELR2 GDNF TONSL ABCC3 PAICS MTNR1A MARCKSL1 SPAG4 CENPE H3C12 HOXA11 B3GNT3 RAMP1 CENPI GALNT14 PRC1 ERCC6L C10orf90 TTK SRPK1 KLK6

Column: 12864_2020_6490_MOESM2_ESM.xlsx-STAD-COL10A1
Caption: instance, the miR-195 axis regulates lung squamous cell carcinoma (LUSC) progression through BIRC5 [39]. CCNA**2**  Additional file 2. The signaling genes of LUSC, LUAD, STAD, THCA and COAD
Genes (257): LRP8 PUS1 MSR1 CDH24 DDX21 IGF2BP3 HAUS6 FNDC1 CLSPN MAP4K4 LZTS1 VMA21 MATN3 TEX10 PABPC1L PODXL RNFT2 BMS1 GMPS ZSWIM4 P4HA3 ATG7 DCLK3 PLXNA1 MORC4 NONO GPATCH4 ATP13A3 VCAN CFAP74 RRP12 ADAMTS12 HSPD1 THBS2 PLEKHG1 MMS22L ZNF281 RNF168 TUBB DHX34 CASP2 ZNF121 BMP1 LRFN4 HEATR1 GAD1 MTDH COLGALT1 TAS2R5 E2F3 PRR7 CLDN1 ADCY3 EPHB4 TCOF1 KIF14 YWHAG TOP2A CAD CCDC198 XRN2 CEMIP CCT6A DESI2 ATP2C1 GPATCH2 AJUBA ZNF761 FAM91A1 GNL3L TPX2 SPARC COL3A1 ECT2 TARBP1 COL1A1 OSMR LYAR HSPH1 HECW2 FOXC1 INHBA RCN1 YTHDF1 JAG2 PRKDC CBX2 XPO5 KIF23 SEPTIN11 IL1RAP NPRL3 WNT2 UTP20 MXRA5 HS2ST1 SPP1 SERINC5 DPY19L1 CILP2 TIMP1 ZNF469 MMP14 POLR1B HSP90AB1 KIF26B AGRN WDR43 F2R PLAU S100A3 LOX PGM2L1 PHF14 HOXC8 PDCD11 RASAL2 PRPF40A OTULIN MYO1B SMC4 C1QTNF6 OLFML2B MDFI OXTR CBX3 ZNF146 MEX3A FIGNL1 DENR NUCLEOLIN GTPBP4 NAA25 UHRF1 TICRR RFWD3 XXYLT1 PABIR2 DHX37 FANCI WDR62 OLR1 MASTL CSPP1 NUDCD1 NOTCH3 RBM28 SERPINH1 ANLN ATAD2 HMGA2 DRD1 URB2 MELTF CHST1 PAFAH1B2 COMP TTI1 NAA15 TGIF1 NOS3 COL5A2 MTBP WDHD1 COL7A1 RECQL4 LSG1 MEX3D COL11A1 ZNF562 ENC1 PRRC2C POLH SYNCRIP UTP25 SRPX2 CPXM1 PRKX ADAM17 ATP11A DHX33 CDH11 PLEKHG4 PMEPA1 SUV39H2 PODNL1 SLC39A10 NFE2L3 HSP90AA1 CTHRC1 MTHFD1L RAE1 PUS7 XRCC2 ATP6V1C1 BGN IGFL2 ABCE1 NOM1 SULF2 SLC25A32 ANOS1 DDX10 KNTC1 MMP11 STRIP2 DNMT1 ACAN CST1 CPNE1 BAAT FAP IER5L USP31 ADAMTS18 ADAMTS2 TEAD4 ITPRIPL2 CDH3 RIPK2 SOX4 NCBP2 GABRD PRC1 ZBTB33 SULF1 ULBP1 TREM2 KCNJ14 FOXS1 PPAT MFAP2 CD276 ESM1 KIF18B SALL4 CSE1L PIGW RCC2 RFX8 ADAMTS14 SERBP1 STRA6 HAUS2 DDX18 COL1A2 CENPO DKC1 STIL LMNB2 PSMD11 DSCC1 PAICS MAPK15 RTKN2 NOP2 CENPF

Column: 12864_2020_6490_MOESM2_ESM.xlsx-THCA-CTSB
Caption: instance, the miR-195 axis regulates lung squamous cell carcinoma (LUSC) progression through BIRC5 [39]. CCNA**2**  Additional file 2. The signaling genes of LUSC, LUAD, STAD, THCA and COAD
Genes (236): RACK1 LAYN BMP1 ETV4 GNAS ABCC6 TMT1B SEMA3F CCN1 LRIG1 GABRD ITPR1 HSPA1A RHOC SAT1 ATP1A1 LRATD1 MCFD2 ST3GAL5 CCN2 MAGT1 SRP68 GAPDH PDK4 MOSMO EGR1 MATN2 C4A DPP6 IGF2BP2 CTSA MAT2A FHOD1 TFF3 APP OXCT1 CANX ZNF560 TMEM215 PTCHD4 IGFBP5 JUNB MMS19 CYBRD1 HLA-B ZFPM2 ASAH1 GSS GABRB2 PRAF2 BBC3 GSN GLT1D1 INSR CITED2 DIO2 CPQ TYRO3 PLD3 SGK3 GLUL AIF1L ZFP36 TPT1 JUN SMARCD3 PLA2G12B ESM1 B2M PAFAH1B3 TNFRSF11B CAMK2N2 GJA4 RPL3 FCGBP MAPK13 CPNE2 SCARA3 ITPR3 PLA2R1 IGFBP2 UCHL5 ATP2C2 PLXND1 FTL TPO HLA-A CALR KRT8 TG MMP11 VIM ST14 HSP90B1 SORD KRT7 BAX C16orf89 METTL4 JAG2 EPS8 DACH2 CCND1 SDC2 TNS1 DDX17 SPARC USP54 SORBS2 SLC26A4 HSPA8 ACTB S100A6 PGAP6 HLA-DRA FOS ELFN1 APLN SLC26A7 NINJ1 SRCIN1 SELENBP1 APLP2 KIAA2013 AK1 UBE2QL1 MANEAL NOLC1 TFCP2L1 LAD1 NPAS1 AHNAK TOR4A RYR2 PAX8 SNX25 TIMP3 RTL4 HLA-C CD74 MTCH1 TAX1BP3 IGFBP4 EGR2 PDIA3 SLIT1 FMOD AGRN CC2D1A PRPS1 PKM NR4A1 PPIB SERINC2 NTRK2 THRSP PHLDA3 GPX3 YARS1 CCDC85A FOSB SYNE1 CITED1 ATP6AP1 KLF6 TNFRSF10C CD24 KLHDC8A RHBDD2 BTG2 DCN LRP4 HCN4 PDE9A DYSF CLU PSD3 DENND6B CD44 ACTG1 ANXA1 NECTIN4 UBC DIO1 ZFP36L2 RRBP1 MT1G FXYD3 FOLH1 GRM4 SPATS2 KLF9 FHL1 RPS4X PPP1R15B MXRA8 BMP8A HP1BP3 UBTD1 SRSF1 HSPA5 TAPT1 GOLT1A EEF1A1 CD63 EEF2 TCEAL2 PTP4A3 GRHL3 AP1S1 EFEMP1 IYD MCL1 COG5 FTH1 NPDC1 IER2 CTSD FDFT1 DUSP1 NPC2 CRABP1 PKP4 CBX2 ADD3 ETV5 SCPEP1 MTHFD1L RTKN TBC1D4 RAD23B BBOF1 SPINT1 ULBP2 PPP6R3 PAPSS2

Column: 12864_2020_6490_MOESM2_ESM.xlsx-COAD-ACTB
Caption: instance, the miR-195 axis regulates lung squamous cell carcinoma (LUSC) progression through BIRC5 [39]. CCNA**2**  Additional file 2. The signaling genes of LUSC, LUAD, STAD, THCA and COAD
Genes (208): CEACAM5 UBC RPS12 ITM2B RPL13 PGK1 PIGR RPL27 CD151 KRT8 RPS2 DEFA5 CD74 LDHA ACTN4 GAPDH RPL7A RPS15 RPL29 ENO1 COX4I1 NDUFV1 RPL10 PKM ALDOA ITGB1 MUC2 TRAM1 ACSL5 RPL19 UQCRC1 MYL6 PSAP H3-3A TM9SF3 ARHGDIA GRN DMBT1 RACK1 RPL28 TMED2 LCN2 AHCY UBA52 CKB RPL31 FTL RPS21 AGR2 BZW1 HSPA1B GNAS CTSD CALM2 COL6A2 RPS9 RPSA2 HLA-B CD24 RPL3 RHOA CANX CST3 IGF2 IGFBP7 SRRM2 HLA-C FKBP8 RPL35 CLDN4 RPL35A HDLBP RPS3A LUM HSP90AB1 SAT1 TMSB10 CD44 UBA1 RPS8 RPL30 CD164 HSP90B1 PTGES3 RAD21 COL1A2 ERGIC3 RPS18 S100A6 EEF1G SELENOP HFE RPS6 HSPB1 HLA-DRA RPL15 ARF1 RPL32 SLC25A5 RPS3 RPLP1 MUC5B TRIM28 TM9SF2 RPL11 REG1A RPL9 REG4 SERPINA1 TFF3 RPLP2 REG3A TUBB4B PPA1 P4HB FBXW5 MUC13 ST14 RPL7 EIF3E SLC25A6 RPL37 SLC12A2 TPT1 RPS14 HSPA8 COL1A1 CD46 HLA-E PFKL RPL27A OLFM4 RPL18 EEF1D FTH1 SPARC RPL37A FN1 COL3A1 RPS19 PRMT1 YWHAB RPL18A RPS23 RPS20 ACTG1 DSTN RPS4X TSPAN8 RPL21 RPS11 IFITM3 CTSB RPS25 HSP90AA1 RPSA FLNA TUBA1A PYGB UBB IFITM1 EIF4G2 EPCAM RPL4 KRT18 B2M PPBP ANXA2 HMGB1 LGALS3 LGALS4 PABPC1 MAL2 HLA-A TMEM54 GPX2 CLDN3 GSTP1 EEF2 RPL41 PPIA FXYD3 CMPK1 RPS24 FCGBP YWHAZ JCHAIN EEF1A1 CEACAM6 BTF3 PFN1 EIF4A2 TMEM123 RPLP0 RPL6 RPL36 IFITM2 RPL24 RPS5 RPS16 CFL1 TPM4 PSMA7 RPL10A LYZ RPL5 RPL8 EIF3CL

Column: 12864_2020_6490_MOESM4_ESM.xlsx-LUAD_LUSC-ANLN
Caption: The common sKLD-signaling genes for LUSC, LUAD and STAD were provided in Additional file **4**  Additional file 4. The common sKLD-signaling genes for LUSC, LUAD and STAD
Genes (76): ETV4 ORC6 CDC45 CENPA EME1 CEP55 CDC25C TTK NUF2 SGO1 PRAME CBLC RMI2 TICRR ASPM CDC6 POLQ PRC1 CCNF KIF11 BRIP1 EFNA3 HJURP BUB1 ABCA12 NEK2 MCM4 SLC2A1 CDC20 MYBL2 GINS1 PLK1 RAD54L PPAT TIMELESS XRCC2 KIF14 GJB2 MMP11 CCNA2 MCM6 EXO1 MKI67 ZWINT CENPE TPX2 MIS18A CCNB1 DEPDC1B MCM2 NCAPH BUB1B CDCA8 KIF2C BIRC5 TONSL IQGAP3 ITPKA CENPF KIF18B WDHD1 AURKA SPC25 KIF23 MAD2L1 TOP2A ERCC6L AURKB ESPL1 MELK CCNB2 SRD5A1 UBE2C TROAP CENPI KIF4A

Column: 12864_2020_6490_MOESM4_ESM.xlsx-LUAD_STAD-ANLN
Caption: The common sKLD-signaling genes for LUSC, LUAD and STAD were provided in Additional file **4**  Additional file 4. The common sKLD-signaling genes for LUSC, LUAD and STAD
Genes (30): KIF18B WDR62 TOP2A GMPS HMGA2 MMP11 DSCC1 PRC1 CST1 DKC1 CCT6A RFWD3 CENPO TPX2 PPAT KIF23 UHRF1 MEX3A RCC2 RECQL4 XRCC2 HSPD1 KIF14 ATAD2 IGF2BP3 CENPF TICRR WDHD1 ECT2 CSE1L

Column: 12864_2020_6490_MOESM4_ESM.xlsx-LUSC_STAD-PPAT
Caption: The common sKLD-signaling genes for LUSC, LUAD and STAD were provided in Additional file **4**  Additional file 4. The common sKLD-signaling genes for LUSC, LUAD and STAD
Genes (22): MMP11 KIF23 COL10A1 KIF26B CENPF KNTC1 TOP2A TICRR ANLN KIF14 CTHRC1 STRA6 PRC1 KIF18B COL11A1 XRCC2 PAICS NONO STIL TPX2 WDHD1 FANCI

Column: 12864_2020_6490_MOESM4_ESM.xlsx-LUSC_LUAD_STAD-PPAT
Caption: The common sKLD-signaling genes for LUSC, LUAD and STAD were provided in Additional file **4**  Additional file 4. The common sKLD-signaling genes for LUSC, LUAD and STAD
Genes (12): TOP2A KIF14 CENPF MMP11 TPX2 KIF18B ANLN XRCC2 KIF23 TICRR PRC1 WDHD1
